Paper: PMC6042561
Gene lists read by software from the paper's tables and supplementary files (Rummagene). Names were converted to human gene symbols, whatever the organism studied; row order is not kept.

Column: ijn-13-3949.nxml--Gene
Caption: dehydrogenase (GAPDH) was used as a housekeeping gene. The primers used are listed in **Table 1**  Primers used for real-time PCRBMP2RUNX2SHHAMELXAMBNENAMKLK4MMP-20AMTNODAMBCL-2BAXCASP3GAPDH
Genes (13): AMBN, AMELX, AMTN, BAX, BMP2, CASP3, ENAM, GAPDH, KLK4, MMP20, ODAM, RUNX2, SHH
